Paper: PMC12330160 (part 7 of 10)
Source: Rummagene, which extracts columns of genes from supplementary tables. Genes are given as human symbols even where the study used another organism, and not in the table's order.

Column: 12967_2025_6908_MOESM3_ESM.xlsx-DEGs_KIRP-Unnamed_10
Genes (2124): TM4SF4, TMEM54, MYOCOS, COL4A6, RAET1E, PPP1R3G, TYRP1, SLC5A2, KCNN3, TEKT4, GAD1, RSPH10B, MMRN1, TRIM31, CLIC5, ABCA4, FRG2C, RNF152, NNMT, CA4, ADGRE1, JSRP1, RGS6, CADM3, CSMD3, CENPU, PHLDA3, IGSF10, CERS3, HSPA2, CENPA, MMP10, ALK, NTF3, BMP5, C2orf72, APOBR, RPRM, CLCA2, ATP1A4, GPAT3, AVPR1A, MMP13, RASGEF1C, SIGLEC8, ZNF474, ERVV-1, PVRIG, UPB1, SIGLEC9, GAS1, XRCC2, SRARP, ACTL6B, NOVA2, NPIPA2, HRK, CRIP3, SLC26A3, MDK, MILR1, TRPA1, ST8SIA3, KRT222, NDC80, ROPN1, KRT31, PRMT8, RHBG, FER1L6, SH3GL3, TMEM121B, MYCT1, LRRC36, CALHM4, ZNF114, SLC28A3, TRIM67, ASCL5, BOLA2B, SIRPD, SEPTIN14, CREB5, MYB, SIAH3, KCNK17, CLEC12B, CA1, CFAP20DC, MS4A10, TRABD2A, H2BC26, PSG3, NUF2, SLC34A1, GPM6A, TREML4, UPK2, BRINP2, INSRR, IDO2, SST, OCM, IGF2BP3, ZP2, NAT16, NT5C1A, APOBEC1, HDC, TRPV5, REG1B, PFN3, ALOXE3, CTSK, SEZ6L, SLC17A9, HBQ1, CENPK, EMILIN3, FOXD4L5, MUCL3, RPL22L1, PDZRN4, PCDH1, IL9R, ANXA10, CALCA, ADRB1, OGN, TRIM40, SLC22A8, GCKR, CPEB1, MYO1A, PDLIM2, SLFN13, SCG5, MSLN, DISP3, MOGAT2, CRYAA, CNN1, BMPR1B, APCDD1L, ATP6V0A4, CACNG8, MANSC4, LRIT2, JAK3, PRTN3, ANK2, ECRG4, NKAIN3, KLHL6, STMN3, HTR3B, HHIPL2, RXRG, SV2B, ENPP6, MFSD6L, GFRA3, GJA5, B4GALNT3, REG3G, PAGE4, SIM2, CPB2, SELP, LMX1B, CRYBA1, BMP1, HK2, NXPE4, RETN, ODAPH, FOXF2, GSTA1, TMEM40, WDR49, ARSF, EVPLL, GABRA2, CR2, CLEC4E, PKD2L1, RRM2, CCDC182, BBC3, FGF17, IGFBP2, NEK2, SCGB3A1, RBP2, ADRA2B, TNFAIP2, SIRPB1, CNMD, CMTM5, SLC13A2, TMSB10, CST1, HELT, ITGA8, SULT1B1, MKI67, KLHL3, SCRT1, CDCA3, GABRG1, KRT20, SPTB, LBX2, PLEKHN1, FCGR1A, PARVG, MYEOV, KCTD19, OR10A6, GCGR, ACHE, CGA, NKPD1, HEPHL1, TNR, FAM111B, FGF20, RANBP3L, VWA5B2, TTLL2, CHRM4, CLDN19, BATF, GPR15LG, GRM3, S100A9, KREMEN2, TCF21, MASP1, KRT9, ERFL, RNASET2, GPC3, AMZ1, DNAJB13, IQGAP3, XPNPEP2, CLIC6, WSCD2, VSIG8, FKBP10, ATP6V1C2, SOCS2, REG1A, AANAT, HHLA2, DHRS9, PMFBP1, KRT36, CYP2C9, TRPV6, IFI27, TNNI1, NPFFR2, GAPT, C9orf50, DNAJC5B, GZMK, RIMKLA, FGF9, RBP3, ADCY2, LRRTM4, FCN3, PSG9, SEZ6L2, UBE2QL1, HCN1, GPIHBP1, CFAP119, CCDC78, APOM, PRAM1, NHLH1, TMEM52B, ZNF804B, PITX1, WEE2, EPN3, DDX25, SMCO2, ANXA1, RAB44, OR1Q1, TPPP2, CHCT1, QRFPR, XKR4, H2AC11, LRRC10B, SERPINE2, PAX9, ACSL6, NOL3, LRRC55, KIAA0319, LHFPL5, E2F7, KCNS1, ANXA13, PLA2G4D, LGALS9, AFM, RAP1GAP, PDZD2, CNTN6, DPEP1, KCNT2, ADCY1, FCGR2C, RDH12, CHKB, MNX1, SPIC, CCKBR, MUC13, SYNPR, CD80, CDCA2, VARS2, SLC7A9, NEIL3, REG3A, ADD2, RAPGEFL1, DACH1, FABP6, NCAPG, TUBB3, PCDHGC5, LRRTM2, SLC9C1, BRDT, UNCX, RNF150, KHK, PCDH15, RSPH6A, LAG3, IRX2, ZMYND10, CNR1, SYT6, HPCAL4, MYLK3, SYT14, PRR11, MCUB, CD5L, PPP2R2C, NELL1, PLN, GAS2L3, CCDC197, BDKRB2, TMEM270, PCARE, BGLAP, ADIPOQ, B3GALT1, CKM, NETO1, BUB1, ABCA12, INSL3, B4GALNT1, MYBPH, SPI1, PRR33, CHIT1, FXYD4, SCGN, SERPINB5, HMCN2, OR2T6, RDM1, E2F2, OVCH2, A1BG, TSHB, NHERF2, PPP1R16B, ANO4, IL19, LRRC52, PAK5, PIK3R6, AGBL2, SLC43A1, ANKRD33, GSDMB, STRA6, NRK, PKD1L2, TSPAN8, GCOM1, SOSTDC1, CTSS, TRIM72, CYP4X1, JPH4, TMTC1, NDNF, MUC3A, ZG16B, AKR1B15, SIGLEC10, CPA3, CAV3, PLCD3, HSPA12B, CASR, POU2AF2, APOC1, KRT17, OR2A4, AMHR2, ACTG2, MSX2, GRIN2D, CENPF, AGAP6, EMCN, SH3TC2, PROX1, PROZ, HYAL4, OSCAR, CAVIN3, ENO2, MSMB, PYCARD, DRC1, SNAP91, CFAP77, SPINK13, LAMA3, SVEP1, CEACAM1, BDKRB1, SERPINA5, HPSE2, WNT8B, KCNB2, PAK6, SOX11, PSG1, MS4A14, SLC45A1, OR2AT4, GRIN3B, TBATA, GGACT, LGSN, SH2D5, ANK1, GPR22, MMRN2, DACH2, CST9, TBX20, SHOX2, NR1I3, CALY, LHX9, LRRN4, LBHD2, NDST3, SYT7, CNFN, NPBWR1, CCL11, NPPA, CLEC12A, PLA2R1, ZBBX, ATP1A3, GAL3ST4, SPTBN2, SHOC1, DNMT3L, ADAM7, SYT16, AVPR1B, PFKFB3, ROS1, CHST4, RSPO4, TREML1, SCTR, IGDCC4, KCNE2, TYMP, SLC45A2, SLC22A13, CSF3R, UPK3A, ATP6V0D2, CCL24, CDSN, SLC6A20, WT1, CXCL13, PCOLCE2, PCDH11X, GPR19, CDH22, FABP7, SRRM3, HGFAC, LAIR1, PURG, A2ML1, CLDN3, FSHR, LY96, TNNI2, SLC28A2, SLC4A9, TMEM72, LRFN5, KRT23, GABRB1, SLC23A3, KRT34, IQSEC3, CSTA, PDE10A, APBB1IP, MAB21L4, TIE1, GPR37L1, CABP7, EGR3, DCN, MYO1F, AKR1B10, CPPED1, GALNT5, LINGO3, PIPOX, CRHBP, CYP2B6, ERBB4, PEG3, ASB15, AQP2, CA8, ADAM18, ORM2, AOC3, TMEM238L, MYMX, FCHO1, RIMBP2, GALNTL6, ANKRD13B, KCNQ1, LEMD1, PTPRO, NPY4R, GABRR1, GRAMD1B, SKA1, B3GALT2, PSKH2, TNFSF9, DOC2B, MYOC, EHD3, SFN, SRCIN1, TMEM74B, ALOX5, CELSR3, LST1, CYP4A11, PATL2, CAMKV, CCNA2, BRIP1, GNA14, CDH17, KIRREL2, FNDC4, ACOT12, UMOD, PSORS1C1, TTYH1, SELE, DPPA2, EYA4, TMPRSS9, SNCB, KMO, KIF14, PLG, CD8B, SDS, ADAMTS14, TRAPPC3L, OXTR, PTTG1, KNG1, GHR, PRKCG, HJURP, STRC, KRT27, CCM2L, TEK, ELOVL2, LTB4R2, CDC25C, DHH, CRB2, ST6GALNAC3, TOP2A, MELK, RGS17, PAH, AKR1C1, RHBDL3, LGALS9B, KIR2DS4, CNGA1, IGFN1, CARD11, HTR3A, PLEKHH2, IGFL4, GJB3, CYYR1, ELSPBP1, ERP27, CATSPER1, DRC7, RNF212B, LILRB1, GATA5, MYF5, NTN5, ASF1B, SPAG6, IYD, ASPG, TMEM178A, ALDH6A1, SOX3, TNFSF14, GRM5, HDAC10, AKR1D1, TBX15, CENPM, APBA2, MTURN, PSORS1C2, MAPK4, SPHK1, ABCB6, PCDHGC4, DCST1, TCEAL2, PAQR9, CELF5, DNAH3, C1QB, TEDDM1, C1orf226, TPX2, TBC1D3E, CYP4F2, LPA, FAM3D, SLC9A2, KCNJ9, PCDH9, DYTN, FOXI1, H2BC9, TBXA2R, HTRA4, TMEM174, MEP1A, MAGEA8, SLC26A4, CD86, CALB2, NPIPB9, CD300C, STC1, HCST, NICOL1, OR56B2, GCSAML, CST2, RDH8, DLX4, FAM184B, NPIPB6, UMODL1, SEMG1, CTSV, ZNF366, ST6GAL1, HS3ST1, PRSS22, UBD, TICRR, TCN1, SIRPB2, SALL4, SCARB1, GPRIN1, CLDN1, TUNAR, TEX11, PPP2R2B, GREM2, CRIPTO, CCND2, SLC4A8, ADTRP, NTS, NTRK1, ACKR5, TMPRSS2, AGTR2, VWDE, SLC34A2, MRGPRE, DUSP26, CKLF, OR12D1, HTR2C, SSUH2, SLC22A12, AURKB, LMO3, PIK3R5, BCL2A1, SYCE3, CACNA1H, HAMP, MUC22, ITPKA, DAND5, APLNR, LEFTY1, ESRRG, ABCB11, FAM3B, GRIN1, KISS1R, RNF186, ENTREP2, XKR7, TMEM252, ADORA3, CLMB, CAPN12, EREG, CTSC, CLEC1B, SPON2, EN1, IL1A, TRIM74, SPDYE3, MYO3B, CDC50B, TMEM61, SLC26A7, MYH13, ITGAD, MS4A6A, STAG3, PAQR6, MICALL2, CASQ2, BIRC7, PLPPR3, NOBOX, MMP20, KRT33B, VSX1, CDKN2A, EDA2R, PLCZ1, PTPRQ, BORCS8-MEF2B, CCL28, HSF4, CYP1A1, LYG1, CER1, DSC3, ASB18, COX6B2, SPRN, FGG, DPYSL5, SLC14A1, CPNE6, KLHL33, CYP27B1, UGT2B11, GOLGA7B, DSG4, HRH1, CCNI2, PCLAF, ANKRD40CL, KRT33A, CGREF1, HPD, ATP6V1G3, RNASE3, FREM1, PF4V1, HSPB2, BIRC5, IFI30, TMEM130, APOH, RIMS2, CAMK2A, CXCL5, DPYSL4, ACP3, KCNN1, KRTAP1-1, NEFM, GUCA2B, FAM110D, CBLIF, TMSB15B, SHANK1, TFPI2, MYF6, EHF, CYP27C1, SLC6A19, CNTN1, RALYL, MAP6D1, HS6ST1, FLRT2, OTOGL, CLU, NR4A1, PCDHB2, AGMAT, GRHL2, C4orf50, CCDC178, UNC13C, FBXO43, FHL5, IFNE, C1QTNF7, CLEC19A, VIT, CCL17, ASIC4, PRSS53, GP2, ACSM1, C3AR1, OR56B1, H3C2, PBK, FBXO41, C1QC, SOX8, IBSP, HS3ST2, CDC20, ANKRD18B, RAD51AP2, ORM1, LY86, TCF24, NOS1AP, TSLP, SYNPO2, SCN4A, H1-4, MTFR2, ZNF365, TMEM114, AHNAK2, TBL1Y, PCDH11Y, WFDC5, TMIGD2, MMP17, VGF, PTPRN, RHBDF2, METTL27, FBN3, SFXN2, USHBP1, PLCXD3, SLFNL1, TYRO3, GALNT15, CYP1A2, ABCC3, FKBP2, ARL6IP4, LYZL1, MYT1L, KCNK9, PTPRH, SLC52A1, MGAM, NEGR1, HCRTR2, KASH5, ADAMDEC1, DNASE2B, PKLR, OR2B6, VCAN, SCNN1G, MTTP, REN, C7orf57, MUC16, ARC, KCNJ1, GJB5, MAN1C1, OR8G5, S100P, MAPK15, NKX2-8, CD68, ATP8B3, CHI3L2, HTR1D, GABRD, OPRD1, PCDH18, GTF2H4, ZG16, SCEL, WNK4, HP, PLK1, GABBR2, ZNF648, SUSD4, RNASE2, GPNMB, ART1, SLCO5A1, ADGRF4, SUSD5, TTK, TERT, ASIP, DNM1, SMIM35, KCNC2, NXPH4, WNT1, SHISA8, GPR37, CHRNA6, SNCAIP, CLECL1, HMMR, ADAMTSL5, H3C8, PRR35, IFITM5, PM20D1, TRPC3, FAM222A, CALML4, PLA2G4F, NFKBIZ, TRIM73, LGI2, MYG1, MELTF, CELF3, PAGE5, OLFM4, DPEP2, ALB, AKR1C2, CFAP74, GDAP1L1, FAM169A, COL14A1, UNC5C, NMRK2, GPR150, TNNC1, TRARG1, A1CF, CKAP2L, PLPP2, MECOM, CXCL17, RNF175, MUC6, IL11, CAMP, MS4A4A, DES, NRN1, MET, TM4SF20, IGFBP3, APOBEC3C, DCSTAMP, LILRB4, OR9A4, MUC15, LPL, BEAN1, TYROBP, SLC9A3, TEX13C, TTPA, MT1G, MOBP, SPNS1, NR4A3, ONECUT2, POGLUT2, RGS20, DRD1, TMEM151A, MT1H, IGFBP6, SLC6A11, H2AC13, HOXD8, C9orf57, TNIP3, KIF18B, TBC1D3B, CPNE7, TIPE2, POU5F1, CD34, MPO, ASCL1, TMEM204, ASS1, GPR12, CDH4, CEACAM6, ACRBP, OR13A1, MYOCD, ARRDC5, LRRK2, FGF7, HEPACAM2, GADL1, TBX4, REP15, TXLNB, CAMK2B, AFAP1L2, UBE2C, FGF10, LAMP5, MT1F, CACNA1S, IFNA1, VWA5B1, KIR3DL2, STRIT1, CXCL6, DCC, MMP9, CHGB, MYBL2, DDN, STEAP1B, LPAR5, RERGL, BNC1, CST11, EN2, SPATS1, CCDC88B, SLC11A1, KLF1, SLC8A1, ERN2, CENPI, OR8B3, OR4D1, PGGHG, C22orf31, TP73, ARHGEF39, UHRF1, ABCB5, OTOF, WFDC10B, CDHR1, COL25A1, GYPA, SLC5A12, TYR, SLC7A13, SLC34A3, SLC12A3, G6PC1, RELN, SLC1A3, FOXD4L1, RNF223, MYOZ2, CD200, FOXH1, COL17A1, HMGA2, ARID3C, KCNJ10, KRT85, NPTX2, PLXNA4, SCN7A, NKD1, OTOG, HMGCS2, KRT83, SLPI, WNT5A, SOX17, ESCO2, CA6, DNAH2, SLC17A2, IL32, VSTM2A, LSP1, PTK6, SYN2, ASPHD1, SLC4A1, DCST2, SLC2A12, TNFRSF12A, PXDN, CHRM3, CPA4, OMG, FZD1, CHRND, ACSF2, DGKB, KCNH8, VNN2, SLC13A5, ATP2B2, TEDC2, TUBB4A, CRLS1, NPIPA3, UROC1, SLIT3, TREM1, CA9, PTPRB, MCCD1, AICDA, SEMA4A, ASIC3, GRIK2, LRIT3, MMP1, BTBD16, CDCA7, DUSP2, FANCG, HPX, SPDYE16, CHEK2, ATP4B, GPR78, PRR7, GLDN, JPH3, CREG2, EZH2, SH3BP1, AZU1, TPSAB1, C6orf141, BRS3, RHCG, CALB1, PCK2, SLC7A10, MAP1LC3C, ERG, C1orf87, CDA, SLC16A5, MROH2B, UPK1B, ARHGDIG, PTCRA, ELF5, WDR38, GSDMC, ZNF280A, NHLH2, TNMD, SCARA5, ITGB8, KIF26A, PLA2G3, KDR, TMEM200C, DOC2A, BTK, DKK4, C19orf84, GJB4, CLPSL1, LMO1, COX8C, ATP1A2, GPR45, NR2F1, SYP, MRLN, SNAP25, KLK7, SHCBP1L, CEACAM3, VSIG1, DLGAP2, B4GALNT4, LHX1, GMNC, KRT12, HAUS7, GPX2, LILRA2, LHB, SLC7A14, PCSK9, BEST3, CATSPERG, GLTPD2, GSTA2, C19orf81, CYP2C19, TENT5B, VWA3A, HHATL, INPP5J, CRACR2A, SPOCD1, CYP21A2, HOXA3, NR3C2, SCN10A, ROPN1L, MMP26, IFNA14, ODAD2, PDE1A, HOXB13, B3GALT5, TTC36, MCM10, IL20RB, PODXL, CARD18, TCL1B, SERPINA4, CEP55, LTBP1, PIWIL1, KRTAP2-3, PGR, CD180, DCLK1, NKX6-2, SHISAL2A, SORD, SULT1C4, MXD3, S1PR3, KIAA0408, CDT1, MME, IFNG, SLC14A2, PLA2G12B, GINS2, FHL1, TMPRSS11A, ATP13A5, CD70, SLC22A6, IGLON5, SLC9A4, MESP1, MEIS3, STRA8, TMEM196, KRT32, LYZ, TSPAN19, LILRA6, CXCL12, FOXM1, TSPAN7, AGXT, LDB2, GPHA2, DDC, ITPRID1, FKBP6, CRP, HAVCR1, HASPIN, SSTR2, CYP19A1, DPEP3, VMP1, TEX51, KCNN4, UGT2B28, ACSBG2, LRRC20, SULT4A1, FSTL4, WNK2, PAPPA2, TAAR1, PLCL1, RAD54L, SPMIP1, FBLN7, CD84, LAT, PCDH7, SCUBE1, GPR84, PTCHD4, DCBLD2, C1QTNF9B, PAGE2B, MYOZ1, KCNK13, TPSD1, F10, TRIM9, C1QL4, GATA2, GATA3, GRM1, GSG1, C6, PRDM12, JAM2, ARMC3, HK3, ADGRF5, FGF1, HAS3, CPAMD8, CORO6, LGALS9C, AMH, NEXMIF, FDCSP, HS3ST4, THY1, SEL1L3, PDK4, PKNOX2, PRSS35, FBP1, SALL3, PLCB2, ERVV-2, GABRA4, MFSD2B, SERPINA2, FCER1G, DLL3, ZBED2, SFRP1, KCNC1, CLGN, FBXO40, HOXD3, ADAMTSL1, OR2H2, DUSP9, ELFN2, HOXA13, SKA3, OR4F15, IL33R, SERPINC1, HSD11B2, PCK1, GPX3, EPHB3, LRRC46, CDC20B, SYNJ2BP-COX16, PIMREG, CRIPTO3, KLRF2, GLP1R, TRPM2, SYNGR4, MYRFL, PRSS57, DNTT, CIMIP7, VGLL1, SCO2, CFB, LMOD1, ATP1A1, TFAP2B, OVGP1, CLXN, C22orf42, DDB2, KCNN2, MMP11, DNAAF1, TSPAN10, ZYG11A, AQP9, TP63, BCL6B, LGI3, TPK1, CPT1B, GABRP, CTXN3, SCNN1B, NIPAL1, PNCK, CASQ1, LILRB3, SLC6A15, CHAC1, CUZD1, LAIR2, CHRNA5, LDB3, SMIM5, ERVMER34-1, MCHR1, RBM46, ITLN1, SPATA31F3, TNNI3, PKMYT1, TRIM63, RUMY3, ATP2A1, LAT2, CABYR, OIT3, ANKLE1, SPACDR, MCEMP1, NTNG1, FLRT1, MYH11, FABP5, ALPL, CRYAB, OR10H5, RUFY4, MYCN, SLC1A6, NCAN, FCGR3A, AGTR1, GTSE1, RAG2, ANLN, CHP2, CRABP1, GDNF, RD3, SLC8A2, YPEL4, SCG3, GPC2, AVPR2, ADH1C, CACNA1G, TIMP1, GGT6, PNPLA3, KLK14, SOX10, SYT12, ZP1, STAC3, RNF222, GRM8, ARL11, OPCML, CITED4, MEI4, KIFC1, CD300LF, DAW1, NKG7, TNNT1, SNORC, SCX, AQP6, TMEM45B, NR4A2, PLAT, PIK3C2G, DEFB132, LRRN2, ORC6, NPHS2, RUNDC3A, COL26A1, KCNE1, CILP2, PIP, MYO3A, KRT86, HMX2, BTG4, S100A8, AMELY, NES, KLRC2, PI16, SLC2A14, SGCZ, SLC7A8, OLIG3, IGFL3, C2, ESRRB, FSHB, ADGRG7, ADAMTS6, RAB42, AGAP5, PPP1R27, OTOA, LILRA4, CDKN3, NFASC, SLITRK3, C3, ATP6V1B1, PDIA2, ADCY4, GATA1, CLSPN, ANGPTL1, NBL1, CTLA4, CEL, DEPDC1, LNP1, NPW, SYCE1L, SVOPL, LRRC4, GPR82, SELENOV, KCND2, CDH6, SLC13A3, ST6GALNAC5, NIPAL4, ALAS2, IGFBP5, EPGN, PROM2, CEBPE, NANOGP8, TMEM213, TEKT5, ADGRF3, GJD2, EXO1, PYCR1, CDH18, MRGPRF, CDC6, SEMA3G, TREM2, COLEC10, HPGD, TIMP3, CLCNKB, IL4, AHR, LIPI, FREM3, DHRS2, DPT, CERS1, SYN3, SLC6A7, ASNS, EBI3, EFHD1, ANXA8, BCAN, C1QA, SLC5A11, DPP6, TACR3, TNFAIP6, CLDN14, CGNL1, SNX22, NTRK2, NOS3, TEKT3, EFNA3, LIPC, FCGR2B, SLC38A3, MRO, SPAG4, TNFRSF18, CLCNKA, TAS2R5, RASSF9, CDC45, SYT5, ITLN2, XKR3, SLC22A7, MEF2B, TMIGD1, MARCO, RUMY4, CHRNA4, E2F1, NKX2-4, KPNA7, C4orf54, GJA3, CIROZ, NPIPB13, CCNB2, ISX, NPHS1, RARRES1, SBK2, ADH4, FAM246C, SLC16A6, ARHGAP22, MUC5B, UPK3B, DPPA4, ANKRD63, GRIK3, TMC1, HAGHL, CD1A, PXDNL, MAST1, BEST4, KCTD4, HS6ST3, EXOC3L2, DIO1, AGRP, SPATA16, CYSLTR2, LAPTM5, C19orf67, VSTM2L, PADI3, ADAMTSL2, SPON1, MTNR1A, SEMA6D, F11, BCO2, WNT10B, COL23A1, PRSS21, HSPB7, DNASE1L3, CAMK2N2, CCDC154, MORN5, KIR2DL3, GSTM3, VXN, HRC, SLC5A3, CXCL1, DPYS, NR0B1, UTS2, SUSD2, TTLL3, AQP3, C1QTNF3, CD300A, PLA2G4E, GTSF1, CYP4F22, ERCC6L, CPN2, HECW1, C16orf89, MS4A4E, SAA1, BSND, RASD1, FAM151A, CDK5R2, TRIB3, SPATA12, LASP1NB, CDH10, RGS1, AMPH, KRTDAP, CTCFL, HOXC11, POPDC3, PDGFRA, DIPK1C, CST6, SAXO5, KRT81, TMPRSS6, NKAIN1, CLNK, CIMAP1B, SORCS2, RHEX, GRK1, TSPAN2, CYP8B1, TRDN, C5orf46, BHMT, FOLH1, GOLGA8B, TAAR8, WFDC12, TRIP13, ZFR2, PLEKHD1, CENPVL3, SAGE1, ADH1B, PLGLB2, TMIGD3, DLX1, PI3, NCF1, DYNLT4, TMEM92, ASPDH, FAM162B, ADGRV1, C7, FIBCD1, TENM2, GLRA3, IGSF6, DLGAP5, GGTLC2, EFNA2, PADI1, CCDC144A, ATP12A, HS6ST2, DMRT2, ASPM, GPR155, HSPB8, RFPL4A, CPLX2, GNG3, TLCD3B, ASPNAT, CALHM5, IL4I1, SEMG2, SEPTIN3, TROAP, LGALS12, ARG2, CARD14, GPA33, SEPTIN5, ATP2B3, RUNX1T1, BMAL2, ITGB2, CA10, AFF2, PAQR4, CRIP1, KLK4, PARM1, SAPCD1, PLPPR5, CXCL8, CHRNA1, IL20RA, GPR143, TAS2R3, PLA2G7, CYFIP2, BRSK1, CUBN, EME1, MPPED2, MSC, LHCGR, TFR2, TAS2R19, HAO2, TGM5, GPBAR1, KCNV1, SLC12A5, RAMP3, OXCT2, ROBO4, DAO, MS4A6E, SMIM23, VSTM1, CELA1, SLC12A1, RGS7BP, CLVS1, CFAP276, WNT9B, LCN2, IRX1, GDF5, FOXA1, DLGAP1, KANK4, PLA2G2D, SPC24, PDE2A, TMEM163, ARMH4, TMEM253, TRPM6, UNC5A, C11orf16, ADAMTS19, TM4SF19, PRDM16, AMACR, UGT1A9, OXGR1, KCNH2, CDK3, KCNQ5, INHBE, POU4F1, C4BPA, OLFM3, SIGLEC1, TREH, FABP1, SLC4A10, BHLHE41, CFAP96, MBL2, PRL, PNPLA1, OOSP3, FABP4, HSPA6, EGF, ZPLD1, ZMYND15, GALR2, PPP1R36, CDH3, GABRB2, FGF5, IFITM10, DCD, PLIN1, CPA1, BPI, CEACAM4, HOXC13, MGAT4C, SIX1, BCHE, HPCA, CORO7, TUBA3D, LRRC74B, RHAG, PRAME, PAEP, SMIM38, HAO1, TUBAL3, FAM217A, NUGGC, C1QTNF8, ARHGAP40, ETV7, C13orf42, TMEM178B, FYB2, INO80B, PTGER1, HOXD10, KLK13, NMUR2, NPPC, MEIS2, FOLR3, NUAK2, MTCP1, NHLRC4, ALDOB, E2F8, CLEC5A, PLPPR1, UCN, FLT4, HROB, ANGPT1, ZNF521, SMC1B, KCNG2, HORMAD1, SPATA21, FANCA, PRODH2, ARHGEF15, CYP3A7-CYP3A51P, TTC6, LTB4R, LY6H, HMX3, ITGAX, NCAPH, ACTL8, XDH, PNMA2, SELENBP1, SACK1B, CLEC3A, CYP4A22, MESP2, KCNA4, MUC12, SCUBE3, SPATA31C2, ACRV1, FAM180A, KIF20A, NCF2, ERFE, APOBEC3H, ERICH4, CLDN16, SMIM43, NUPR2, OTX1, KCNK10, IRX3, UGT2A1, FAM177B, KRT25, ALOX15B, EPB41L4B, ABHD11, RIPPLY1, DAAM2, NME1, ST8SIA6, SLAMF9, CNIH2, SAA2, COXFA4L3, KIF4A, MRPS6, VAT1L, DQX1, CTSE, CFAP144, H2AC25, FMN2, OR1F1, ODAM, KCNA1, SLC7A11, INA, DTL, AQP4, IPO4, IGFL2, ADH6, UNC45B, EPS8L3, KIF5C, SIGLEC7, CLDN8, ANGPTL3, KIAA1210, FRMD7, SOST, RASL11B, RAD21L1, GPC5, SLC60A1, PDILT, CYP3A5, THEMIS2, CDK5RAP3, RAPGEF4, FFAR4, SLC16A3, HLA-G, PTGER3, TBC1D3L, CCL18, LDLR, KCNJ4, PRLR, CCBE1, RIN1, TEX15, LRRC2, IL12RB2, FOXL2NB, NME8, RAB7B, EEF1A2, SLC36A2, KIR2DL1, HRG, SLC52A3, TFCP2L1, LRAT, EFCAB12, MYBL1, OPN5, FAM107A, PLPP4, PKIB, FRMD1, IL13RA2, SLC25A47, SULT2B1, TMEM207, LRRC70, UPP2, TNFRSF9, CST4, SLITRK5, NEFL, IGDCC3, KLRK1, FOSB, SLC37A2, PTGS2, FDXR, CLEC3B, NXPH2, SCT, SCG2, TMC5, TRPM8, FOXD2, POLQ, ZNF488, PAX6, KRTAP5-10, KRT15, DNASE1, KBTBD12, ATP1B2, SLC25A25, LNX1, JAKMIP1, OR2C1

Column: 12967_2025_6908_MOESM3_ESM.xlsx-DEGs_LIHC-Unnamed_10
Genes (1383): USH1G, TMEM145, GIP, EDARADD, SAGE1, H1-7, TMEM151A, COL24A1, LAIR2, PPFIA4, DRC10, GAGE1, MAGEC2, FAM171A2, PADI4, CPNE7, LGI1, MFSD2B, RPL10L, DYDC1, S100A3, CACNA1G, GPHRB, AVPR2, SEPTIN14, ACP4, MYO18B, PTTG1, CALN1, LVRN, RUMY2, IRX3, PLK4, TICRR, PLK1, KCNK9, CENPA, NUDT10, H2AC13, UBL4B, VCX, MAGEA6, RFPL4B, TTC36, ST8SIA6, PRND, CA8, ZNF208, RASGRF1, TEX22, TRIM46, RHBDL3, ZNF676, ONECUT3, SVOPL, KIF15, AK8, RYR2, PRR19, CLEC4D, DIPK2B, ZCCHC12, ALOX15B, ST6GALNAC5, TMIGD1, DIO2, CSPG5, UCN2, ANO2, AKR1B15, SPOCD1, MRLN, SHISA2, FAM163B, REEP2, ASCL5, GNAO1, PLCH2, ZAN, DLX4, SP8, TGM4, DYDC2, RDH8, MYBPC1, H2AC11, CERS1, HPSE2, FREM2, BPIFA2, IL31RA, COXFA4L2, LRRC52, BPIFB6, RFX6, CDC45, CLDN6, CLVS1, RTBDN, CCNB2, CXCR1, ASPG, NWD2, TRPC7, APLP1, CDC25C, DNAJC5G, GAL3ST1, ASB15, NAT16, LYPD1, TGIF2LY, GSDMC, CRIPTO, HIGD1B, HCN2, MAGEA3, DSCAM, MCCD1, MYH7B, TTC39A, FOLR1, CHRM2, KRTAP5-5, SYNDIG1, FBN3, GPR35, ZNF723, PITX1, ICAM5, DLX5, PCSK2, BFSP2, KRTAP19-1, IFITM5, PLP1, MAGEB17, ZNF648, CSRNP1, MAG, HOXC9, AS3MT, KRT86, H2AC1, C12orf56, GHRHR, ACSM6, IGFL2, RBMY1E, PLA2G1B, TAC4, SLC6A7, ADIG, CDH8, LHFPL4, MEIKIN, RFPL1, H4C5, HCRT, TUBB4A, BPIFB4, PLEKHN1, CDC20B, FGF23, TPH1, ACAN, B4GALNT4, NDC80, CPEB1, NPTX1, KRTAP5-6, BAIAP2L2, CD164L2, MDGA2, NAA11, ACKR5, SLC26A6, KRTAP20-4, KCNQ3, KRT85, COXFA4L3, PRRX2, COX4I2, SIGLEC7, CNIH2, UNC5D, MKRN3, FBXW10B, EFNB3, SRARP, SULT1C3, ESM1, MSX1, PCDHA2, ABCA12, TPBGL, MSMB, WFDC10A, SCG3, KLHL30, CFAP144, TAFA4, LIN28A, ZBED2, DYNC1I1, MEGF10, PRAMEF11, MAGEB16, KISS1R, AXDND1, GPR119, CABP7, SLC8A2, FCN3, LILRA5, KBTBD12, FEZF1, H4C12, CHRNA5, CLCNKA, FLVCR1, PPEF1, FOXF2, DCAF8L2, KCNN2, SMTNL2, MYMX, TNNI2, BGLAP, GABRD, ALPK3, TLL2, DMC1, MTUS2, PRAMEF8, E2F8, CLDN18, PHEX, PPP2R2C, BRINP3, CYP26A1, FOXD1, UPK3A, ARL6IP4, MARCO, CDKL4, AMHR2, PRAC1, SHCBP1, LAMB4, TSPO2, CLTRN, XAGE1A, GNAL, CDCA5, FRRS1L, CACNG4, SEZ6L2, SPATA31C2, TBXA2R, H4C8, AMH, BNIP5, MYO1A, PERCC1, TEX19, FOXJ1, ENPP6, FATE1, GJB3, OR8A1, ANLN, B3GALT1, ASIC3, NKPD1, DGKI, INAVA, KCNU1, PTK7, NTM, PNCK, C4orf54, SCN5A, ACSBG2, XAGE5, SMPD3, WNT3A, CDH22, MYO1H, RAD54L, CENPI, PRAMEF27, B3GNT4, GRM4, PLGLB2, DDX53, SYT6, SLN, MELK, CDC6, GJC1, VSTM1, RNF31, SLC4A3, ZNF99, CDCA2, TSPY2, HTR1D, ANKRD55, SPAG6, FZD9, MAFA, DTL, CRISP2, MAGEB10, SAPCD1, MEP1B, CFAP61, LILRA2, PTPRN, HOXA3, RUMY3, OR12D1, KCNJ6, RHOF, SNAP91, ACRV1, CST2, LCNL1, LHX3, ARHGAP11B, PLEKHS1, DDN, SGO1, EN1, UPK1A, UBE2T, MUC12, STIL, PCDHGA1, PGLYRP1, KRTAP4-1, H3C2, ADAMTS18, FERMT1, G6PD, TMEM59L, NOL4, NAT2, EN2, RGS20, ZNF560, CSAG1, HTR3B, ACTA1, FABP6, C19orf81, SIX1, FAM240A, ANKRD7, CXCL14, SMIM43, SLC4A11, MYH1, CPEB3, MESP2, PANX3, OR8D1, ILDR2, BCO2, CCL23, GABRQ, SLCO6A1, TWIST1, SYT2, SPATA16, SPMIP1, BEST4, SYT9, CNFN, AQP10, GPM6A, CHRND, CEACAM20, EGF, MYADML2, CNTNAP4, FMN2, SAXO5, TFAP2E, FXYD2, UGT8, TMC2, KRTAP5-10, DLX6, BCAS1, DKKL1, KIF20A, NETO1, SOHLH2, SP5, LY6H, CT83, SLC22A11, ZNF695, HASPIN, SMIM45, PKMYT1, TIMD4, CEL, KLHDC8A, RIMS2, SMIM35, TCF15, BPIFB1, SLC9A3, CHST6, ERVH48-1, RAB3B, EPHB1, RETNLB, CIB3, CDH24, SCUBE1, MSL3B, TREX2, C20orf204, C14orf180, SIM1, VSX1, PPP1R14D, LRRC10B, XRCC2, AURKB, TEDC2, CAGE1, ISX, PLA2G4F, COL6A6, RASD2, SPSB4, DHDH, PRAMEF15, PRC1, HOXC4, VGF, KCNT1, PITPNM3, IGDCC4, EPHA10, DNAH8, NT5DC2, NALF2, DPF1, HOXC6, TPPP2, CRIP3, ARHGEF39, ADAM11, STRIP2, GABRR3, ADGRG7, BMP7, GTSF1, DLX2, KLHL38, HAGHL, GABRA3, FOXH1, CBY2, ADAMTS16, TBX20, H2BC7, NEIL3, ECT2, TMSB15A, SBK3, GJA10, BSND, CDC25A, PLPPR4, OTOG, IL40, RECQL4, S100A1, CDCA7, IL17D, EZH2, ERVMER34-1, PIF1, INSL6, LYZL2, SGCG, WNK4, TMC7, CCDC154, KCNH6, CDKN3, ELAVL2, PTH1R, CSF3, VIPR1, OLFML2A, BMP10, PCDHB2, CENPU, SSTR3, TMEM132A, KPNA7, DTX1, SPMIP9, E2F2, MMP11, CAP2, KCNE5, IL1RAPL2, KIF2C, CLSPN, SCGB3A1, TEDDM1, DDX4, HJURP, EGR3, NCAPH, CASKIN1, CHP2, KCNH2, EBF2, INSRR, ERVW-1, KIFC1, ZIM2, TERT, TRIM60, CREG2, ORC1, MARCHF4, OR51E1, MEPE, MYBL2, TRIM72, DUOXA2, PNMT, FBXL16, IGDCC3, ST6GAL2, MTNR1B, UGT1A7, SPNS1, CT47B1, HOXA13, SPATC1, RFLNA, GPC2, QRFPR, FSCN2, TMEM35A, TAGLN3, GRIN1, CHEK1, HOXD10, CACNG1, DCST1, NKX3-2, CYP4F8, DRC1, SCGB2A1, HOXC8, MIOX, CDHR2, LRRC55, PNMA5, MAGEB1, IBSP, CLEC4C, ESYT3, DNAH3, KIF5A, PTPRR, PRSS56, ATP8A2, ARHGAP11A, GPR83, PRAMEF4, RNF183, NR4A1, PRR11, ACTL8, RSPH10B2, SLC17A8, GSG1, C9orf57, CIMIP2A, SPATA31D1, TRIM7, SIX4, DNAJC6, LRRC1, BRINP2, ACSBG1, PLK5, GTSF1L, TCF19, B4GALNT1, TRPC6, AKAP14, PLXDC1, MAGEA1, CLUL1, SYN3, PAK3, ZNF541, GAP43, RIBC2, H3C8, PRAMEF14, IRX6, CNTNAP5, FBXW10, JAKMIP3, HCAR1, HOXA10, FBXO43, DUOX1, EXTL1, BICDL1, STARD6, SFRP1, FLNC, CCDC185, KRTAP5-1, ADRA2B, COLEC10, PCDHA4, GRIK4, LRRN3, GMCL2, SSX3, SLC12A5, SMC1B, REC114, COL4A6, CHRNA3, INPP5J, MS4A10, TSLP, EGR2, KREMEN2, CBFA2T3, CHRNB2, CCR3, PRR36, EBF3, ERVV-2, MAGEA8, POU3F2, SMIM32, GAL3ST2, SKA3, UBD, NKX2-3, CDCA3, CEND1, HOXD3, KRTAP20-2, TRAIP, DCAF8L1, DCST2, DCAF12L2, LOXHD1, CDK5RAP3, TP53TG3D, GDF2, APLN, GJA3, CETP, FMO1, ZNF722, HRCT1, HS3ST4, ANKRD65, RGSL1, CAPN13, HOXA11, ITPKA, SLC10A4, ANKLE1, RCOR2, MDFI, AQP6, CCDC28B, CLCNKB, ZNF365, LIN28B, FAM24B, SLC22A6, EPHA2, ZIC5, VSIG10L, BHLHA9, LDLRAD1, PLEKHD1, DOCK3, PRDM9, PROK2, CCL26, GSTA3, EHD3, HDGFL1, GAGE2A, ABCC8, CXCL12, AQP8, FGF22, SH2D6, KCNV1, KCNC1, CPA6, SH2D4B, GAD1, NETO2, NGFR, SLITRK3, ADGRA1, CSTL1, CEP55, SLC30A2, RPRML, CKMT1B, CWH43, RDM1, CA4, ADCY8, ZNF732, PTGES, FSTL4, NR0B1, FOXD2, CNNM1, DCC, ALX1, PODNL1, ASPHD1, ADGRB3, CAMK2N2, MYOM2, KHDC1, SYT3, GRIA2, LUZP4, NMNAT2, MSC, PCDHB8, GABRR1, TMCO2, PIMREG, AOC1, SKA1, HOXD8, EME1, FANCI, GPR150, CAPN9, SFN, GTSE1, ASPNAT, TEX13C, ANO4, DACH2, H2BC17, CENPL, SCN4A, AGBL4, ZSCAN10, TCF24, SNX15, IGF2BP3, MSH5, C5orf46, ATP1A4, FCN2, FHAD1, TNFRSF4, RPTN, TWIST2, LCAT, SHOX2, TLX2, ATP13A4, KASH5, PNMA3, CAPN11, ADGRG4, PLEKHG4, NMB, ADGRF1, NRG2, VSTM5, CACNB4, PDIA2, MCOLN3, PRAMEF9, MTFR2, TMIGD3, TLDC2, KRT81, C5orf58, SSX2, TTK, POU2AF3, KDM8, NRSN1, C2CD4D, PCSK1N, SEMA5B, EVPL, GCM1, CD109, CCDC187, RSPO4, DGAT2L6, NKAIN2, CR1, ADAMTS13, COL25A1, GUCY2C, TREML4, CCNF, TLCD3B, TYR, LRRC4, PCLAF, UROC1, TM4SF19, NUDT11, H2BC26, PDE1C, DIRAS1, CNGB1, TMEM26, SSTR5, XAGE1B, ASF1B, GDAP1L1, OR2H1, CPT1B, TMEM163, CA9, IL17F, ADM2, EGFL6, GCSAML, PHACTR3, HOXC13, SLC30A8, MYBPHL, CMKLR2, MXD3, DLX1, LRFN2, SMKR1, EPPK1, SMIM31, TIGD3, NTF3, SCGB1D2, SIGLEC11, OR12D2, STRA6, KCNG3, ADAMTS20, UNC13A, BLM, MT3, TAL2, SRRM4, GXYLT2, FPR2, MRAP2, FXYD3, BEX2, ADGRB2, ERC2, PLEKHG4B, STMND1, ERCC6L, TROAP, MCF2L2, NDP, SERTAD4, ZIC4, CACNG8, OR1J1, HES2, RAET1E, MAMSTR, ISM2, IGFALS, C2CD4B, SLC22A31, SSX4B, MAGEB6, KIF11, SNX22, GAST, E2F7, BUB1, DQX1, H2AC25, C9orf50, OR1F1, CHRFAM7A, CCDC13, EPHX4, OR8G5, HTR2C, TP73, EXO1, ARHGAP40, LEF1, NEFL, SLC46A2, FITM1, CDH13, CDH16, ADRA1D, CDH9, RNFT2, NLRP4, BPIFA1, CPXM1, GPR158, NEK2, SACK1D, WDR62, PXDNL, GRM2, KLK4, SPDYE3, TMEM72, CBR3, KRT2, TMEM130, KIF4A, NPFFR2, HOXB13, IL37, SMIM36, CD8B2, MYH13, DEPDC1B, ZNF534, SEPTIN3, CT45A10, OR2V1, TK1, TMEM40, LILRB5, CYP39A1, TMEM178B, OR52N2, MYMK, C5orf34, TRAM1L1, BRS3, GPRIN1, ERFL, PI16, CACNA1S, SP6, SLC16A8, COL9A1, ANKRD34B, KRTAP19-5, BRSK2, KIF14, TFPI2, FOXN4, POU6F2, VARS2, ATP6V0D2, NDST3, GNAZ, LRAT, EZHIP, PMFBP1, GLP1R, GUCA2A, TINAG, FANCG, GINS1, HTR3A, ECEL1, ZNF679, RIPPLY2, BCAN, DRP2, EMX1, FER1L6, FANCB, MCM10, C1QL1, EPCIP, DEFB132, CST4, RCVRN, CABP1, SOX11, ERFE, CDC7, LHFPL7, VCX3A, KCNG1, ERICH4, DCAF4L1, ANGPTL6, PPBP, GAB4, AADAT, STAB2, FIBCD1, KCNH4, HMX3, ELL3, GALR2, SLC5A5, PRDM12, NANOS1, OR8G3, CKMT1A, CELSR3, GDF10, RACGAP1, HPDL, MARCHF10, TFDP3, RFX8, KCP, SLC6A3, MCM2, MYCN, RAD51, KIF18B, HOXD1, CXCR2, TEX38, MAPT, GRM5, CTXN1, RUNDC3A, CLDN19, DISP3, WDR76, KCNK12, CREB3L1, TEX26, PACSIN1, NPY1R, ANKRD30A, KLC3, GJB6, SIX2, HAVCR1, CBX2, C21orf58, TNNT1, CCDC74B, KCNC2, MRO, GPR21, DGKK, CFP, ADGRE1, CNR1, LGR5, DPPA4, CA10, C5orf52, SRRM3, CKAP2L, PDZRN4, CCBE1, HOXB8, DUSP9, TRIM50, VASH2, COMP, CCNO, CSMD1, DAND5, SSUH2, CACNA1B, SLC5A11, HOXD9, CLEC4M, ASIC1, SYSRN, ECM1, IL1RAPL1, SYNGR3, ANKRD33, CDT1, PPP4R3C, EFNA3, SMPX, TH, HOXC11, CRYBG2, ISL2, TRIM54, HMHB1, H2BC18, TESMIN, UGT1A10, ARTN, MPP4, PLAC8, TNNC1, APOBEC3A, TRIM73, CDKN2C, EPHB2, HS6ST2, ASB11, AQP5, LHX4, NR4A3, CNMD, HTR4, ORC6, GRP, CDCA8, MCIDAS, KIR2DL1, CEACAM3, PROK1, ZNF883, OSR2, C1QL4, FANCD2, UGT1A8, GALNT13, PBK, CALML6, BUB1B, CSMD2, ELOVL3, GPR19, CACNA1I, SPINK5, SPATA21, MSI1, HTR1B, VAX2, CLCN1, SYNGR4, SIGLEC16, SLC27A6, NXPH4, DRGX, TLX1, IL17B, SLC5A2, ERVFRD-1, TDRD5, THY1, CELF3, TMEM270, HOXA9, DNASE1L2, PTP4A3, FGF17, CACNA1E, PYCR1, MAPK8IP2, DIRAS3, MDGA1, IL33R, KRTAP1-1, AMT, SPRED3, RANBP3L, ZIC2, GPR50, BANF2, FCAR, KCNJ9, HAUS7, FAP, ODAD1, FAXC, E2F1, NCAPG, EVX1, HOXC10, ALX3, GRIN2A, PRDM7, RIIAD1, GRPR, CTAG2, RUMY1, CORIN, CAPN14, POU3F4, SULT4A1, NPHS1, DMBX1, CFAP107, RET, VWA5B2, PROKR1, SYT5, FER1L5, RHO, KIF19, HOXD4, NTMT2, DPEP1, MAGEA12, ZNF98, MYOCOS, MNX1, EFHC2, CENPM, PGK2, S100A12, UBE2U, GLB1L3, CPA5, LINGO1, RHOXF2, ELFN2, BMPER, RHOXF2B, TRIP13, HSF2BP, SYT8, INHA, AMPD1, TTLL6, ZNF681, PVALB, WNT6, KLHL34, CDC20, PAX6, MAGEA11, NANOGP8, GNG4, SCX, UTS2, BOLA2B, ZNF728, CCDC196, CALY, SPATA45, FZD10, CYP2W1, H2BC8, BDKRB1, TGM3, BTNL3, MAD2L1, IQGAP3, RTL1, STRA8, CT45A1, KBTBD11, CCR10, PSCA, LBHD2, SLC7A14, F2RL3, TMEM52B, CLEC19A, BRDT, GAREM2, SSX5, PITX2, TGIF2LX, FRMPD2, KLK2, KRTCAP2, RNF17, ADRA1A, ENTPD3, DCX, LGI3, OR2B6, SLC38A8, ITLN1, ZNF556, SAPCD2, SLC34A3, DLGAP5, PIP, GLP2R, LRRN4CL, SERPINB11, SPC24, ZNF296, ZNF735, PRAMEF7, CCDC78, POPDC3, NKX1-2, PPP1R14C, ASB16, FUT2, UHRF1, STEAP1B, POLQ, MNS1, CALML4, CRLF2, COX7B2, SH3GL3, KCNF1, KIF1A, ZWINT, KIF23, TTC29, TRIM74, CENPW, ACTC1, KLHL35, ARID3A, TRPC5OS, SLC6A9, SUN3, TAC3, UNC5A, FAM180A, LY6K, PTH2R, FOXC2, FAM178B, TRIM17, DACH1, DBH, COCH, NAALADL1, TMEM150B, SCNN1G, MAGEC3, MS4A3, H1-5, MISP, OR56A3, H1-1, H2BC9, WIF1, C11orf96, ZNF280A, GFAP, SLC6A17, TMEM266, SYT10, GUCY2D, TCAP, IL6, OTX1, GFY, RASL12, PTPN5, KCNN1, CHAF1B, CRIPTO3, CASTOR2, TOPAZ1, SPATC1L, TMEM61, CT55, ADRA2C, ZFR2, SIM2, RUMY4, PRRG3, VCX3B, FOXS1, TBX4, CLEC2L
